Paper: PMC9646524
Source: Rummagene, which extracts columns of genes from supplementary tables. Genes are given as human symbols even where the study used another organism, and not in the table's order.

Column: 41586_2022_5394_MOESM26_ESM.xlsx-E_Fig_11d-Gene_Names
Genes (50): BTRC CD44 CSNK1D CSNK1E CUL1 DLG1 DLG3 DLG4 DLG5 FAT4 FRMD6 LATS2 LLGL1 MOB1A MST1 PARD3 PATJ PPP1CB PPP1CC PPP1R10 PPP1R14B PPP1R3C PPP1R3D PPP1R7 PPP2CA PPP2R1B PPP2R2C PPP2R5A PPP2R5C PPP2R5E PTPA RASSF1 SAV1 SCRIB SKP1 SKP2 SMAD2 SMAD3 SMAD5 STK3 STK4 TEAD2 TEAD4 WWC1 WWTR1 YAP1 YWHAB YWHAH YWHAQ YWHAZ
